Paper: PMC12583504
Gene lists read by software from the paper's tables and supplementary files (Rummagene). Names were converted to human gene symbols, whatever the organism studied; row order is not kept.

Column: 41419_2025_Article_8101.nxml-Table_2-Target
Genes (5): CIB1 FASN SLC25A22 SLC7A5 UGCG
